Paper: PMC3072388
Gene lists read by software from the paper's tables and supplementary files (Rummagene). Names were converted to human gene symbols, whatever the organism studied; row order is not kept.

Column: pone.0018088.s001.xls-Supplementary_Table_1-GeneID
Caption: “clusters” (Fig. 1A. For a full list of genes included in each cluster see **Table S1**)  Full list of probes and gene symbols assigned to each cluster. Included in the table are the probe numbers and genes names of those transcripts included in our clustering analysis. For each gene we provide the overall characterizartion of the kinetic profile (‘Early Down’, ‘Transient Up-Late Down’, ‘Early Up’ and ‘Late Up’), the cluster number (1–12) and the raw values from the microarray dataset from Dugas et al, 2006.(XLS)  Click here for additional data file
Genes (1351): AP2B1, SLC2A1, DESI2, NRAS, SAT1, FGFR2, GLS, TAS1R2, PEX2, ZNF260, LAP3, BOP1, HNRNPR, CD24, AHCY, SYN3, KLHDC2, SAE1, SF3A3, RIOX2, FNTA, RPL11, RFC3, NEK6, PLPP6, MYBBP1A, RPL18, BCLAF1, BZW2, LRRFIP1, TUBB2B, BNIP3, VLDLR, PELI1, ABAT, NOTCH1, CORO1A, ACADVL, HSPA8, EXOSC9, NNAT, RBP1, KIF1B, DLC1, DDAH2, CTHRC1, PDCL3, ENPP5, BICD2, GATM, EHHADH, BARD1, TGOLN2, SLC18A2, TAF1D, AGO2, RHOB, DUSP1, POGLUT2, CIT, UTP4, HNRNPD, RHOQ, LMO4, CDK5RAP3, CADM1, ARHGEF2, ACTN1, CASP6, DNMT1, STRN, RHOG, TCN2, CPOX, UMPS, LRRC59, CAPG, GFRA1, SLC15A2, ISOC1, PHB1, YIPF3, OSBPL1A, XPO1, PGAM1, NAP1L4, BRIX1, NEFM, APLN, MDH1, CASR, BCAT1, MAP1A, ANXA5, STK17B, KANK1, TBCA, DNM2, GNAZ, RPL24, CTSA, TYMS, MPZL1, DLGAP1, SPARCL1, CLDND1, FAF1, DRAM2, MYO1E, KLF4, RARRES1, KCND3, NSDHL, ATP1A2, PPIA, TIMM10, SLC20A2, SLC38A6, ATP1B1, WEE1, ZMYND8, SNX1, COL9A1, CD99L2, LAMP1, SNAP91, RNMT, HMGN1, TEX2, GRIA4, MSN, MAP3K1, COMMD10, SYT4, DDX39A, HBS1L, KIF1A, MAPK14, RAB3C, NUP93, GAA, CD81, PSIP1, TERF1, PTGDS, STAU2, NES, FXYD6, PUS1, B4GALT6, PLK1, TLCD1, PCNX1, ABTB2, TNIP2, NSG1, NXPH1, NINJ1, CDK5RAP2, RENBP, SULF1, CALM3, SQSTM1, APEX1, TMBIM1, STARD3NL, HMGN2, TCF19, CDC50A, TNC, CDCA4, ITM2B, BAG3, HOMER1, JUN, RNPS1, SYNCRIP, CDK18, STMN4, CSF2RA, PTPRN, VAMP7, PHGDH, NFYB, PC, HADH, ATRN, RPE65, AATF, KLRC1, CD59, CFDP1, MYH9, MPDZ, PDK2, EFNA1, HNRNPK, CD200, CRIPT, CDCA3, CNIH2, SERINC5, EEF1D, PLAAT3, ASL, CDC42EP2, GRTP1, PSAP, SPP1, TAC1, WASF1, ARRDC2, CDCA8, INPP4A, DAPK3, SNAP29, CLCN2, CKAP5, ARPC1A, CSAD, TNR, IFRD1, RALGDS, RPS4X, RASA3, HAGH, DONSON, ERI1, MRPS15, SMARCB1, DNAJA1, KIF4A, UCHL1, KLF10, TM7SF2, BEX4, CTSZ, HMGCS2, PRKAR1B, SEC11C, PLIN2, AQP4, PIP4K2A, GAL, ECH1, SLC7A5, CX3CL1, GNG12, HIBADH, SEPHS2, USP10, THUMPD1, MCFD2, PDGFRA, RPL21, ELOVL6, HNRNPA1, TGFB3, RPS5, NPTX2, HES6, NR2F1, PDK3, RCBTB2, IGFBP7, MBTPS2, ST13, EZR, CCNA2, NECAP2, MYO1G, TMEFF1, SEMA4A, MDC1, FEN1, TMEM98, CSRP1, PCLAF, CPT1A, GNG8, SPATA2, HDAC2, TUBA1C, E2F8, INSIG1, TYRO3, MOG, ITGA8, RCAN2, ACSL1, CRYAB, BANF1, SMAD3, HBB, TUBB, PTPN5, COX17, CDKL2, PLPP1, BNIP3L, SCD5, NEDD4L, SORBS2, APBB1, ALDH1A3, APOH, GADD45A, WNK1, RPL35, SLC6A6, STMN3, SNRPD3, GABARAPL2, EPAS1, RABAC1, ITFG1, FARSB, SMARCD3, GRK6, MAP4K3, SLC44A1, OPALIN, PRKCZ, PIGM, SBDS, AGRN, SH3GL3, OSTF1, SAMD8, ANXA2, SCRN1, PTN, SMPDL3B, DPYSL2, COQ6, KIF22, KCNJ12, VAT1, HDGF, RPL14, ST6GAL1, TRIP13, CDC42, FKBP9, PLEKHB1, PXMP4, CORO1B, SRM, TM9SF1, FOXM1, CNN3, OPTN, GAS7, CPLX1, MAPK3, DYNLL1, CD93, ADD1, RPL36, ILF3, PRKAR2B, TIA1, PARP4, LSM2, PABPC4, RBM3, NT5DC2, ADGRL2, RUVBL1, CAV1, MTCH1, EIF3B, SHMT2, GRIA3, LSAMP, CKLF, BMP4, ATP7A, DHCR24, CERS2, SLC16A6, FANCD2, CCNG1, NUP54, LMNA, TRIM2, GAMT, WDR45, ADGRL3, DPYSL3, SNED1, ELF1, CTSB, EHD4, JPT1, YPEL5, CSPG5, RBM14, DUSP6, HOMER2, RRM2, NHERF2, OMG, ACKR3, FGF13, PHF10, PRKCB, CRMP1, PTPN3, ANXA7, BCKDHA, BIN1, GSN, AURKB, ASRGL1, RGS3, MBP, EXOC2, GPC2, SLC12A2, KHDRBS1, VEZT, KLF9, UNG, WDR77, DLG1, CCNB2, ELL2, EBNA1BP2, PSMB5, NUCLEOLIN, SLC7A3, CTSF, NDUFA5, ZYX, ETF1, HSD17B7, UNC5C, RHOT2, GNA11, PLCL1, PCSK1N, AP2A2, QDPR, SPC25, POLD1, OTX1, PLS3, F2R, RAC1, DGAT2, DBI, CGRRF1, PRNP, SMYD2, TRH, CYP7B1, TMED1, MRPL38, MPC1, TRA2B, PIP4P2, ABL1, PDE3B, PHB2, GEMIN8, DPYSL4, IMPACT, FLNB, CDC25B, POLD4, MAOB, IGFBP3, SMC3, DDIT4, PDLIM5, MAPK8IP2, ITGA4, IGSF11, NELL2, BHLHE41, PCOLCE, CCL2, RAB29, PLOD1, TK1, SLC11A2, NNT, CXCL14, SIRT2, FLCN, DNAJB9, PPID, HTRA1, SYNJ2BP, LIMD2, HFE, MCM7, ING1, HMGCR, IDH1, MAGI2, GLRX3, MAGED1, BUB1B, CENPI, VMP1, ESD, CPE, DCBLD2, NPM1, PCP2, S100A10, MRPS18B, FKBP4, SFPQ, HMGCS1, ZNF276, GALK1, PIGQ, BEX1, SH3GLB1, ARHGEF9, KCNA1, CAMK2B, BMP1, CAT, LRP1, S100A1, PICALM, HNRNPU, NUP210, HNRNPH1, MVD, SLC1A1, ATP6V0A2, MFGE8, PPFIBP2, NPTXR, CKB, TSPAN13, UGP2, TNK2, HAPLN2, NALCN, DND1, CTPS2, BUB3, GIPC1, LEPROT, TIMP3, VAMP1, CTSD, MYC, FNBP1, YARS1, NPY, SMOC1, EIF4EBP1, ANXA11, SLC25A1, POLD2, TUBG1, SHMT1, TIMP1, ADK, NOC4L, SPRED2, C1QBP, MLLT11, LRRFIP2, SLC19A2, TPP1, PARP1, TF, DDX1, ARL2BP, PTPRK, ZHX3, MASP1, CTTNBP2, NGEF, CD99, UGDH, CALCA, NME3, TMEM106B, RTN1, FRMD4B, PIGC, CARHSP1, HBP1, FHL1, ANK3, PCNA, HMGB2, COL4A1, IRF1, UHRF1, BCAP31, HSD17B11, PRPF19, SNX24, CDK4, FAIM2, POLG, NEFL, KCNT1, SPHK1, AKAP6, ABCA1, MAG, TANC1, SLC6A17, ERBB3, CRABP2, BET1, GDE1, VRK1, PRMT1, SEC62, SOX6, MARCKS, H2BC9, ANKRD13A, GBP2, SLC15A4, EGR1, LAMP2, PEBP1, PRKG2, ZSWIM6, FBLN5, CITED2, IL6ST, INSIG2, HOMER3, SLC5A6, NDRG2, GTF2F2, MMD, KARS1, ZFP36L2, PDLIM7, ZBED3, CELF2, CEBPB, ST3GAL4, DLL3, TPM1, ENTPD5, EMP3, RAI14, CYP51A1, PLLP, SYNGR2, MYBPH, PDLIM4, PDE4DIP, OPRL1, SSRP1, IER3, EGR2, ADGRG1, PHYHIPL, THRA, THTPA, EPN2, CBX3, PRPS2, CAV2, FUCA1, MGP, CYB5R2, PTBP2, CALD1, PRKCQ, CCNE1, DECR1, MGLL, SCP2, P3H4, CMTM6, CLIC4, KIFC3, DNAJA4, DZIP1, EIF4A1, CAPN2, AURKA, PCSK6, ACADSB, PSMA6, ATP6V1D, HPRT1, RACK1, PRICKLE1, ACADM, RPL3, SDC3, MOB4, MPI, ARSA, VARS2, CHGB, BMP2K, EPHX1, KIF2A, CCT4, PGPEP1, DCLK1, GJB1, CNR1, SPON1, DNAJC2, SLC12A7, CARM1, KLHL13, HBEGF, RGS10, VIM, TGFB1I1, PDE8A, WIPF1, PLAT, TRAPPC3, SDCCAG8, CST3, CHN2, OS9, JMJD6, TMEM97, PTPRG, AHI1, PTBP1, FDPS, KLHL24, CDR2, IL18, ATAD3A, NFIX, SNAP23, TRIM23, PDCL, AARD, CASK, CNP, MCF2L, POU3F1, DNM3, YWHAH, NDRG1, RPL17, HMGA1, GJA1, BASP1, PDIA4, LASP1, SH3KBP1, PLPP2, RAB21, GLUL, STUB1, SMN1, SAMD4B, KNSTRN, SLC24A2, TAGLN2, DPP3, USP14, ACTR3, CYB5A, TOP2A, WBP1, SNX25, GFRA2, PRKRA, PHACTR1, SOX10, STX4, ZCCHC12, DIXDC1, ALDOC, RAMP1, PTP4A1, CDHR1, DNAJB6, ACSL3, LGR4, GRAMD2B, ADAMTS1, APC, PKIA, PPP1R14A, CALCRL, PPAT, IER2, TMSB4X, LHX2, PPP1R1A, LGALS2, CCNDBP1, SLCO3A1, PVR, CRTAC1, CFAP20, KIF2C, MCM6, FOSL1, CBR4, EFHD2, RAB5A, ORC6, EMP1, MGST1, SCAMP5, TRIM28, SMAD2, LRPPRC, CA2, CCND2, TSPAN6, MSH2, NUCKS1, KIF1C, NIPSNAP3A, RDX, ADIPOR1, ATF3, ATP6V1F, GTF3A, SYT1, FERMT2, MCAM, APP, FABP7, VCAN, AGA, SLC6A8, HIRIP3, FGL2, PTPN11, DUSP11, FZD1, PDK1, HS3ST1, PACSIN2, ARL2, AMOTL2, GNAO1, NUP58, RHOA, MAGED2, BDH1, SIL1, RGCC, HSP90AB1, PREP, GNL3, PSME1, FKBP5, KIFC1, ECI1, SNRPA, TRPC1, SLC16A1, TGFA, CIB1, PAK1, CHRM3, SREBF1, F3, NOTCH2, ACSBG1, RRM1, FOXG1, GRN, ADPGK, YIPF1, CD47, PIM3, TRIO, ALAS1, TFAM, ZDHHC9, USP3, GPX2, SFXN1, ATL2, TRIM9, TACC2, PRIM1, EIF4B, HSBP1, MVK, LMBRD1, CUX1, GPC1, WSB1, MANBA, LYPLA2, PTPRO, CLIC1, HNRNPA3, PSMC3IP, AKR7A3, TMEM123, JAG1, SHANK3, STS, TMSB10, GPR88, DLGAP4, TSPO, ENSA, ATF1, CHST10, WDR12, B2M, MAN2B1, BTD, SCARB2, NTRK2, CASP2, SGTB, SRSF2, RAB10, TSPAN31, RIT2, LSS, ADHFE1, HSPD1, KCNIP3, HINT3, HK1, ETV6, CCT6A, TM7SF3, PTPRE, CD9, DDIT3, SMPD1, RTN2, NFKB1, FIS1, SDC1, ENO2, NCALD, DDAH1, PDGFA, TARS3, PPM1G, TGFB2, RANGAP1, FHL2, SRSF7, STRBP, KLF6, GPD1, PCDHA1, RGS7, TMPO, ERMP1, DIO3, CALCB, ERAP1, RPS6KA2, SOX11, ABCD3, DCTPP1, LMO3, ADD3, SATB1, LMNB1, CSTB, PHLDA1, CD82, PAQR4, GAP43, SPRY2, ORC1, NMT2, PSMB9, RHOJ, ARL4A, PCP4, ZDHHC13, P2RX4, PFKP, SGMS1, SIPA1L2, LPIN1, DEK, CDH13, ETS2, GP1BB, ARSB, ADM, CCT2, SRPRA, MCM4, EIF4EBP2, SCD, SMC4, CD48, TPM4, RCL1, EIF5, BEGAIN, MVP, PRKCI, CDKN2C, UBL3, KDELR2, CELF1, CNDP1, DAZAP2, MARK1, TCP11L2, CAD, UNC5B, IMPDH2, SELENOP, ATP1B3, NIP7, PXMP2, NID1, FKBP14, NREP, GMPS, RAN, MRPL13, SLC22A17, PLK2, NUP62, SRD5A1, SLC6A15, SRPRB, APOE, DSTYK, LRRC42, NPDC1, OLFM1, FUNDC1, OAT, SLC29A3, NUP107, POU3F3, CDK17, TOMM70, SLC31A2, FGF12, TMX4, EIF6, MAL, CAPN5, LXN, PLAA, MRPL12, CDCA7, SARS1, CAMK2N1, HNRNPL, TMOD1, GFPT1, PABPN1, CTNND2, TIMM17A, TNS1, YWHAQ, ARRDC3, DPP7, SNF8, PNRC1, PIAS2, HR, ILK, GADD45B, LTBR, CDH22, OPCML, S100B, ENTPD1, AK2, GKAP1, CALB1, CDADC1, EEF2K, LAMB2, TWF1, SNCA, CCNB1, DHFR, H2AZ1, PSENEN, CMTM8, MMP16, ABCA2, CAB39L, NFIB, CNDP2, NCAM1, DYNLL2, SLC7A8, TSPAN2, PLXNB2, ATP1B2, SF1, ATP2B1, RNF25, PPP3CB, TCTA, WDFY1, SNAP25, UGT8, FUT8, ANP32E, SSX2IP, BCAN, ENC1, ODC1, DEGS1, DUSP2, B3GALNT1, TNFAIP1, RAMP2, SERBP1, LITAF, SLC6A1, RAB15, TIMELESS, SNX10, INPPL1, PSMB10, GNL2, ST6GALNAC3, CYB5R1, NPC2, SLC29A2, ATP6AP2, ASNS, ACLY, PLEKHM1, VAMP5, SRXN1, ARPC1B, SGK1, NFE2L2, DBN1, RFC2, SCARB1, DDX50, NECAB2, NEDD9, SLC66A3, RALGPS2, IER5L, FYTTD1, PRIM2, CCND1, ACTL6A, PTTG1, CTSL, BOK, NID2, RUVBL2, BCS1L, TSPYL4, FGFR1, STAMBP, KPNA2, SDHAF3, QPRT, UXT, CEP41, SORT1, ZFP36L1, WDR7, FBL, HEXA, RETSAT, SEZ6, ARG2, RAPGEF5, PNPO, KLK6, KLHL7, VGF, NET1, NOP56, ZFAND6, GPX3, TMED3, REV3L, TIMM8A, YBX3, SRC, SERINC3, ACAT2, SLC1A3, GRIA2, ENPP2, ATP6AP1, CNKSR3, STX2, CTBP2, CLDN11, ARMCX2, PTGR2, MDN1, CSPG4, ALDH1B1, FUT4, FDFT1, PTPRM, SNX15, SFRP2, ACAA2, KCND2, RASL11B, SRSF8, AGTRAP, TMF1, RELN, FAH, SRSF10, SOAT1, GNA12, DKC1, ACSL5, RAP1A, MAF, TRADD, CDC20, TESK2, USP1, SC5D, ARHGAP24, CETN2, MT3, HS2ST1, PCBP3, PEA15, BTRC, ID2, ASPA, TIAL1, MGRN1, ALCAM, APOD, RPS16, RND3, HDGFL3, TMBIM4, FYN, IGF2, TXNRD1, KIT, RPA2, GUCY1B1, SCG2, GRB14, SCRG1, RND2, CDKN1C, RNASEH2A, POLA1, NECTIN1, LCP1, PSEN2, MTARC2, CNTN1, NAP1L1, FGFR3, CYP46A1, ELK1, LGALS3, RPS10, DPP6, PSMD10, ABCA7, PHLDB1, KCTD13, HSPA2, DDX25, MAP1LC3B, MOBP, LBR, ACADL, NAB2, MYO1D, PIK3C3, MYH10, PRKD3, FBXO2, PPT1, PCYT2, ENAH, LYPLA1, TSPAN4, STIP1, JAM3, SYPL1, PNLIP, COL11A1, PLCB1, DOCK9, GABRG1, PRP4K, ZFYVE27, ALS2, ZHX1, ZDHHC2, ARHGAP5, ANXA6, PLD1, DGKA, KAT2B, RRAS2, UGT1A10, NFKBIB, PON2, GNG3, HMMR, GPR108, PSME3, NFKBIA, RABGGTB, EPS15, NOLC1, GAS6, EML1, CPD, ITPR2, UCK2, PAFAH1B3, FEZ1, KLHL5, RPL28, GLMN, CRELD2, SPATS1, RPL23, LRRC8D, SH3RF1, CTXN1, LDHB, PRPS1, POLD3, TCF4, LTBP4
